Paper: PMC3760158
Gene lists read by software from the paper's tables and supplementary files (Rummagene). Names were converted to human gene symbols, whatever the organism studied; row order is not kept.

Column: v1.xml-Table_1-Gene
Genes (5): CYP2C9, DPYD, EGFR, G6PD, UGT1A1
